Paper: PMC5392744
Source: Rummagene, which extracts columns of genes from supplementary tables. Genes are given as human symbols even where the study used another organism, and not in the table's order.

Column: 10.1194_M071407_jlr.M071407-2.xlsx-Liver_global_and_LD_proteome-Unnamed_8
Caption: Supplemental Data
Genes (15): ACSL1 ACSL3 AGPAT3 AUP1 CAV1 LIPE LSS PLIN1 PLIN2 PLIN3 PLIN4 RAB10 RAB14 SNAP23 TCP1

Column: 10.1194_M071407_jlr.M071407-2.xlsx-Liver_global_and_LD_proteome-Unnamed_19
Caption: Supplemental Data
Genes (1137): A1CF AACS AADAC AADAT AARS1 AASS ABAT ABCA6 ABCD3 ABCF2 ABHD14B ABHD16A ABHD5 ACAA2 ACAD11 ACADL ACADM ACADS ACAT1 ACAT2 ACBD3 ACBD5 ACLY ACO2 ACOT1 ACOT11 ACOT4 ACOX2 ACP1 ACP5 ACSF2 ACSL1 ACSL3 ACSL4 ACSL5 ACSM1 ACSM5 ACTB ACTN4 ACTR1A ACTR2 ACTR3 ACY1 ACY3 ADH1A ADH5 ADHFE1 ADI1 ADK AFMID AGFG2 AGL AGMAT AGT AGXT AHSA1 AHSG AIFM1 AIFM2 AIP AK2 AK3 AKR1D1 ALAD ALB ALDH1A1 ALDH1L1 ALDH2 ALDH4A1 ALDH5A1 ALDH6A1 ALDH7A1 ALDH8A1 ALDH9A1 ALDOA ALDOB ALG5 AMACR AMDHD1 AMFR ANGPTL3 ANP32A ANXA11 ANXA2 ANXA3 ANXA4 ANXA5 ANXA6 ANXA7 AOX1 AP1B1 AP1S1 AP2A2 AP2B1 AP2M1 AP2S1 AP3S1 API5 APOA4 APOA5 APOB APOC1 APOC3 APOC4 APOE APOF APOH APOM APPL1 AQP1 ARCN1 ARF6 ARFGAP1 ARFGAP2 ARFGEF1 ARFIP1 ARG1 ARHGAP1 ARHGDIA ARHGEF12 ARL8A ARL8B ARPC4 ARPC5 ARSB AS3MT ASAH1 ASL ASPG ASPH ASS1 ATG2A ATG3 ATIC ATL2 ATOX1 ATP11C ATP1A1 ATP2A2 ATP5F1A ATP5F1B ATP5F1C ATP5F1D ATP5F1E ATP5ME ATP5MF ATP5MG ATP5PB ATP5PF ATP5PO ATP6V0D1 ATP6V1A ATP6V1B2 ATP6V1E1 ATP6V1H AUP1 B2M B3GAT3 B4GALT1 BAAT BAG6 BASP1 BAX BCAP31 BCAS3 BCL2L1 BCL2L13 BDH1 BHMT BID BLVRB BOLA2 BPHL BPNT1 BSDC1 BZW1 C1QBP C3 C4B CACYBP CALD1 CALM1 CALR CAMP CAND1 CANX CAP1 CAPN2 CAPRIN1 CAPZA1 CAPZA2 CAST CAT CAVIN2 CBR1 CBS CCDC22 CCDC47 CCDC6 CCS CCT2 CCT3 CCT4 CCT5 CCT6A CCT7 CCT8 CD36 CDC37 CDC42 CDK5RAP3 CDV3 CFH CFL1 CFL2 CHCHD3 CHMP2A CHMP4B CHMP6 CIDEB CISD1 CLIC1 CLIC4 CLINT1 CLTA CLTB CLTC CLU CMBL CMPK1 CNBP CNDP2 CNN3 CNOT1 CNOT12 CNP CNPY2 COASY COG1 COG2 COG4 COG5 COG7 COG8 COL18A1 COMMD6 COPA COPB1 COPB2 COPE COPG2 COPS8 COPZ1 COQ9 CORO1B CORO1C COTL1 COX4I1 COX5A COX6A1 COX6B1 COX6C COXFA4 CPD CPS1 CPT1A CPT2 CREG1 CRIP2 CRK CRKL CROT CRYZ CS CSAD CSTB CTH CTNNA1 CTNNB1 CTSA CTSB CTSD CTSH CTSZ CTTN CUTA CUX1 CYB5B CYB5R3 CYC1 CYCS CYP1A2 CYP27A1 CYP2E1 CYP51A1 CYP7B1 CYRIB DARS1 DBI DBNL DCAF11 DCTN1 DCTN2 DDAH1 DDB1 DDI2 DDOST DDRGK1 DDT DDX19A DDX39B DDX3X DDX5 DECR1 DECR2 DENND4C DERL1 DHDH DHFR DHRS1 DHRS4 DHRS7B DHRSX DHX15 DIO1 DLAT DLD DLST DMGDH DNAJA1 DNAJA2 DNAJA3 DNAJB11 DNAJB2 DNAJC3 DNM2 DPP3 DPYD DPYS DPYSL2 DRG2 DSTN DTX3L DUSP3 DYNC1H1 DYNC1I2 DYNC1LI1 DYNLRB1 ECH1 ECHS1 ECI1 ECI2 EEA1 EEF1A1 EEF1B2 EEF1G EEF2 EFHD2 EGFR EHD1 EHD3 EHHADH EIF2S1 EIF3A EIF3C EIF3F EIF4A1 EIF4A2 EIF4B EIF4G1 EIF4G2 EIF4H EIF5 ELOC ENDOG ENTPD5 EPHX1 EPHX2 EPN1 EPPK1 EPRS1 ERAP1 ERLIN2 ERP29 ERP44 ESD ESYT2 ETFB ETFDH EXOC8 F2 FAAH FABP1 FABP2 FABP4 FABP5 FADS1 FAF2 FAH FAM114A1 FAM114A2 FAM3C FARSA FASN FBP1 FBXO6 FCGRT FDPS FECH FETUB FGA FGB FGG FKBP1A FKBP2 FKBP4 FKBP8 FLAD1 FLNB FLOT1 FMO1 FMO5 FTCD G3BP2 GAK GALK1 GALM GAMT GANAB GAPVD1 GART GBE1 GBF1 GC GCAT GCDH GCHFR GCK GCKR GCLC GCLM GCN1 GDI1 GDI2 GFUS GGA1 GGT6 GIMAP4 GLG1 GLO1 GLOD4 GLRX5 GLTPD2 GLUD1 GLUL GLYAT GLYCTK GM2A GMFB GMPPA GNAI2 GNAI3 GNAS GNB1 GNB2 GNG12 GOLGA2 GOLGA4 GOLGA5 GOLGB1 GOLIM4 GOLPH3 GORASP1 GORASP2 GOT1 GOT2 GPD1 GPD2 GPS1 GPT GPT2 GPX1 GPX4 GRHPR GRPEL1 GSDMD GSN GSR GSS GSTA3 GSTA4 GSTK1 GSTM1 GSTM3 GSTO1 GSTP1 GSTT1 GSTZ1 GYS2 H1-0 H1-4 HAAO HACL1 HADH HADHA HADHB HAGH HAL HAO1 HARS1 HAX1 HDGF HDLBP HGD HIBCH HINT2 HINT3 HMBS HMGCL HMGCS2 HMOX2 HNMT HNRNPF HNRNPK HNRNPM HNRNPU HOGA1 HP HPD HPRT1 HPX HRG HSD11B1 HSD17B10 HSD17B12 HSD17B2 HSD17B4 HSD17B6 HSD17B7 HSD3B7 HSDL2 HSP90AA1 HSP90AB1 HSP90B1 HSPA4 HSPA5 HSPA8 HSPB1 HSPD1 HSPE1 HSPH1 HYOU1 IAH1 IDH1 IDH2 IDH3A IGFBP2 IMPA1 INF2 INMT INPP5F IPO5 IPO9 IQGAP1 IQGAP2 IRGM ISOC1 ITGB1 ITIH1 ITIH2 ITPA IYD KCTD12 KHK KIF13B KIF16B KMO KPNB1 KRAS KRT18 KRT5 KRT6A KRT8 KYNU L2HGDH LACTB2 LAP3 LASP1 LCP1 LDHA LDHD LETM1 LGALS1 LGALS8 LHPP LIMA1 LIN7A LMAN1 LMAN2 LMBRD2 LMNB1 LMNB2 LONP2 LPIN2 LRBA LRP1 LRPAP1 LRRC59 LSR LSS LTA4H LUM LYPLA1 M6PR MAN2A1 MAN2B1 MANF MAOB MAP2K2 MAP2K4 MAPK1 MARCKS MAT1A MBL2 MCCC1 MCCC2 MDH1 MDH2 MDP1 ME1 METAP2 MGST1 MIA3 MIF MMUT MPST MRI1 MSN MSRA MT-CO2 MTCH2 MTDH MTHFD1 MTPN MTTP MTX1 MVP MYD88 MYH9 MYL6 MYO1B MYO6 NACA NAGA NAMPT NAP1L1 NAPA NARS1 NAT2 NAXE NDRG2 NDUFA10 NDUFA2 NDUFA5 NDUFA6 NDUFA7 NDUFA9 NDUFAF2 NDUFAF3 NDUFB10 NDUFB4 NDUFB7 NDUFB9 NDUFS1 NDUFS2 NDUFS3 NDUFS8 NDUFV1 NDUFV2 NEDD4 NEDD8 NHERF1 NIPSNAP1 NISCH NIT1 NIT2 NOMO1 NPC1 NPLOC4 NPM1 NQO2 NSF NSFL1C NUBP2 NUCB1 NUCLEOLIN NUDCD2 NUDT19 NUDT7 NUP155 OAT OLA1 OPLAH OS9 OTC OTUB1 OXSR1 P4HB PA2G4 PABPC1 PACSIN2 PACSIN3 PAFAH1B2 PAH PAICS PALLD PAPSS2 PARK7 PCBD1 PCBP1 PCBP2 PCCA PCK1 PCNP PCTP PCYOX1 PCYT1A PDCD6IP PDHA1 PDHB PDIA3 PDIA4 PDIA6 PDLIM1 PDLIM5 PDXK PDZK1 PEBP1 PECR PEX1 PEX5 PFN1 PGAM1 PGD PGK1 PGLS PGM2 PGM3 PGRMC1 PGRMC2 PHB1 PHB2 PHYH PHYHD1 PICALM PIGQ PIGR PIK3AP1 PIPOX PITPNA PITPNB PKLR PLA2G12B PLBD2 PLEKHO2 PLG PLIN1 PLIN2 PLIN3 PLIN4 PLIN5 PLPBP PLS3 PLXNB2 PM20D1 PMM2 PMVK PNP PNPLA2 PNPO PON1 PON2 PON3 POR PPA1 PPIA PPIB PPID PPM1B PPOX PPP1R7 PPP2R1A PPP2R5D PPT1 PRDX2 PRDX4 PRDX5 PRDX6 PREB PREP PRKAR1A PRKAR2A PRKCD PRKCSH PRKD3 PRODH PRODH2 PRPSAP1 PRRC1 PRSS2 PSAP PSMB4 PSMC1 PSMC2 PSMC3 PSMC4 PSMC6 PSMD2 PSMD5 PSMD7 PSMD9 PSME1 PSME3 PSMF1 PTER PTGES2 PTGES3 PTMA PTMS PTPMT1 PTPN9 PURA PURB PYCR3 PYGL QDPR QPRT RAB10 RAB11B RAB14 RAB18 RAB1B RAB21 RAB2A RAB32 RAB4B RAB5C RAB8A RAB8B RAB9A RABGAP1 RAC1 RAC2 RAD23B RALA RALB RAN RANBP1 RAP1B RARRES2 RASIP1 RBBP9 RBM39 RBP1 RBP4 RDH10 RDH11 RDH14 RDX REEP6 RETSAT RGN RHOA RHOG RILP RNF141 RNH1 RPE RPL10A RPL12 RPL13 RPL13A RPL18 RPL19 RPL22 RPL24 RPL26 RPL28 RPL3 RPL30 RPL38 RPL4 RPL6 RPL7 RPL7A RPL8 RPLP0 RPLP1 RPLP2 RPN1 RPN2 RPS10 RPS11 RPS15A RPS16 RPS18 RPS2 RPS20 RPS24 RPS28 RPS3 RPS4X RPS5 RPS7 RPS8 RPS9 RRAS2 RRBP1 RTN4 RUFY1 S100A13 SAA1 SAA4 SACM1L SAR1B SARDH SCARB2 SCCPDH SCFD1 SCLY SCP2 SCRN3 SCYL1 SDHA SDR39U1 SDS SEC16A SEC16B SEC22B SEC23A SEC23IP SEC24A SEC24C SEC24D SEC31A SEC63 SEL1L SELENBP1 SEPHS2 SERBP1 SERPINC1 SFXN1 SGPP1 SH3BGRL SH3GL1 SHC1 SHMT1 SHMT2 SIRT2 SKP1 SLC10A1 SLC25A1 SLC25A11 SLC25A13 SLC25A20 SLC25A5 SLC27A2 SLC27A5 SLC2A2 SLC35A3 SLC38A4 SLC4A4 SLMAP SNAP23 SNAP29 SNAP47 SND1 SNF8 SNX1 SNX12 SNX2 SNX3 SNX5 SNX6 SNX7 SOD1 SOD2 SORD SPART SPHK2 SPR SRI SRP68 SRPRA SSBP1 SSR1 SSR3 SSR4 ST13 ST6GAL1 STAP2 STARD10 STAT3 STAT6 STBD1 STIP1 STX12 STX17 STX5 STX7 SUCLA2 SUCLG1 SUCLG2 SUGT1 SUOX SYNCRIP TACC1 TAGLN2 TALDO1 TAPBP TARS1 TBC1D15 TBC1D17 TBCA TCP1 TDO2 TECR TFG TGM2 THNSL2 THRSP THTPA TIMCC TIMM13 TIMM44 TKT TLN1 TMED10 TMED4 TMED5 TMED7 TMED9 TMEM205 TMSB4X TMT1B TNPO1 TOMM20 TOR1AIP2 TPD52L2 TPI1 TPM1 TPM3 TPP1 TPP2 TPRG1L TPT1 TRAP1 TRAPPC3 TRAPPC8 TRIP11 TST TTC36 TTC38 TTC39C TTPA TTR TUBA1C TUBA4A TUBB TUBB2A TXNDC17 TXNDC5 TXNL1 TYSND1 UBA1 UBA5 UBE2D3 UBE2L3 UBE2V1 UBE2Z UBQLN1 UBXN1 UBXN4 UCHL3 UFC1 UGDH UGGT1 UGP2 UGT2A3 UMPS UPB1 UPF1 UQCR10 UQCRB UQCRC1 UQCRC2 UQCRFS1 UQCRQ UROC1 UROD USO1 USP5 USP7 VAMP8 VAPA VAPB VAT1 VCL VCP VDAC1 VDAC2 VIM VPS13C VPS13D VPS29 VPS35 VPS36 VPS4A VTI1B VTN VWA5A WARS1 WBP2 WDR1 XDH XYLB YARS1 YBX1 YWHAB YWHAE YWHAG YWHAQ YWHAZ ZC3HAV1 ZFPL1 ZFYVE1 ZW10

Column: 10.1194_M071407_jlr.M071407-4.xlsx-S3-Overlap_DIO_LDP-Supplemental_Table_S4-3_Enrichments_factors_of_DIO_LDP
Caption: Supplemental Data
Genes (341): ABCA1 ABCA6 ABCB11 ABCB4 ABCB7 ABCC2 ABCC3 ABCC6 ABCD1 ABCF2 ABLIM3 ACADVL ACKR5 AGK AGPS ALCAM ALS2 ANK3 ANXA11 ANXA4 ANXA6 ANXA7 APOA5 APOC3 APOC4 APOE APOH APOO APOOL ARAF ARF5 ARF6 ARFGAP1 ARL6IP5 ARL8B ASGR2 ASPH ATAD1 ATP11C ATP1A1 ATP1B1 ATP1B3 ATP6V0D1 BAIAP2 BCL2L1 BCO2 BSG BST2 C2CD2 CANX CASK CD302 CDC42 CDC50A CDH2 CDS2 CENPV CGN CHCHD3 CHDH CISD1 CISD3 CLCN2 CNP COMTD1 COQ5 COQ8A COQ8B CORO1A COX6C COX7C CPNE2 CPNE3 CPT2 CR1L CSNK1D CTNNA1 CTNNB1 CYB5R3 DAAM1 DDOST DDRGK1 DEK DGAT1 DHRS7B DNAJA3 DNAJC25 DPM1 DPP4 DSG2 DYSF ECE1 EGFR ENPP1 ENPP3 ENPP4 EPB41 EPPK1 ESYT1 EVI5 F2 F5 FAAH FADS2 FAF2 FAM234A FARP1 FCGRT FECH FIS1 FKBP11 FLOT1 FLOT2 FXYD1 GGT5 GLG1 GNA13 GNAI2 GNAI3 GNAS GNB2 GNG12 GOLGA5 GOLGB1 GOLIM4 GPAM GPC4 GSTK1 H1-0 H1-5 H2AC16 H2AZ1 H3-5 H4C9 HCCS HSPA12B HTATIP2 HTT ITGB1 ITPR2 JAK1 JUP KRT18 KRT2 KRT5 KRT8 L2HGDH LBR LDLRAP1 LETMD1 LIG3 LIMA1 LLGL2 LMNA LMNB1 LMNB2 LRP1 LRRC57 LRRFIP1 LSG1 LSR LYN M6PR MACROH2A1 MAN2A1 MCM3AP MFN1 MFN2 MOGS MRC1 MRPL16 MTFP1 MYH10 MYH9 MYL6 MYO1B MYO1C MYO1D MYO1E MYO6 NAPA NCLN NDRG2 NDST1 NDUFAF2 NDUFAF4 NDUFB6 NDUFS7 NFIB NFIC NIPSNAP1 NIPSNAP2 NMI NPC1 NSF NUP107 NUP133 NUP155 NUP205 NUP93 OPA1 OSBP OSBPL9 PACSIN3 PCYT1A PDZK1 PEX1 PEX14 PEX26 PEX3 PITPNB PKP2 PLA2G4A PLEC PLPP3 PLVAP PLXNB2 PM20D1 PNPLA8 PON1 PPOX PREB PRODH PRODH2 PTGS1 PTPN9 PTPRF PTTG1IP PXMP2 PYROXD2 RAB10 RAB11B RAB21 RAB8A RAB9A RAI14 RALA RALB RAP1A RAP1B RAP2C RDH11 RDH14 RHOA RHOG RHOT2 RPL13A RPL14 RPL18 RPL18A RPL3 RPL7 RPL7A RPL8 RPN1 RPN2 RPS15A RPS18 RPS2 RPS3 RPS4X RPS5 RPS9 RTN4IP1 RXRA SACK1H SAR1A SAR1B SCAMP1 SCFD1 SCO2 SDR39U1 SEC62 SEC63 SEL1L SEMA4G SFXN5 SGPL1 SIRT2 SLC12A7 SLC16A1 SLC17A2 SLC20A2 SLC25A23 SLC25A45 SLC26A1 SLC2A9 SLC30A10 SLC33A1 SLC38A3 SLC39A14 SLC6A12 SLCO2A1 SLCO2B1 SLMAP SNAP23 SNAP47 SNTB1 SQOR SRPRA SSR3 ST3GAL5 ST6GAL1 STAB2 STEAP3 STEAP4 STOM STOML2 STT3B SUB1 TAPBP TBL2 TEX264 TFAM TIMM44 TM9SF1 TM9SF3 TMEM176B TMEM214 TMOD3 TOMM40 TOP1 TOR1AIP1 TOR1AIP2 TPM1 TPM3 TRIOBP TSC1 TTYH2 UFSP2 UGT1A1 UGT1A9 UGT2A3 UQCR10 USP33 VKORC1 VPS33B VRK3 XRCC5 XRCC6 ZFPL1

Column: 10.1194_M071407_jlr.M071407-9.xlsx-S2-Lipid_metabolism_group-Unnamed_0
Caption: Supplemental Data
Genes (342): AACS ABCA1 ABCB11 ABCB4 ABCC3 ABCD1 ABCG5 ABCG8 ACAA2 ACACA ACACB ACAD11 ACAD8 ACADL ACADM ACADS ACADSB ACADVL ACAT1 ACAT2 ACBD3 ACLY ACOT1 ACOT11 ACOT12 ACOT2 ACOT4 ACOT7 ACOT8 ACOT9 ACOX1 ACOX2 ACOX3 ACP6 ACSF2 ACSF3 ACSL1 ACSL3 ACSL4 ACSL5 ACSM1 ACSM3 ACSM5 ACSS2 ADH4 ADH5 ADIPOR2 AGK AGMO AGPAT2 AGPAT3 AGT AKR1D1 ALB ALDH1A2 ALDH3A2 ALDH5A1 ALDH8A1 ALG9 AMACR ANXA1 APOA1 APOA2 APOA4 APOA5 APOB APOC1 APOC2 APOC3 APOC4 APOE APOF APOH ASAH1 ASPG ATP5F1A ATP5F1B AZGP1 B4GALNT1 BAAT BCO2 BDH1 BDH2 CARM1 CBR4 CD36 CDIPT CDS2 CEPT1 CERT1 CHKB CHPT1 CLU CMAS COLGALT1 COMT CPNE1 CPNE3 CPS1 CPT1A CPT1B CPT2 CRAT CROT CRYL1 CYB5R1 CYB5R3 CYP1A2 CYP27A1 CYP2E1 CYP7A1 CYP7B1 CYP8B1 DBI DBT DDHD1 DECR1 DGAT1 DHCR24 DHCR7 DHRS3 DPM1 DPM3 EBP ECH1 ECHDC2 ECHS1 ECI1 EHHADH ELOVL2 ELOVL5 ETFDH ETNK2 FAAH FABP2 FABP4 FABP5 FADS1 FADS2 FADS6 FASN FDFT1 FDPS FDXR FIG4 G6PC1 GBA1 GBA2 GC GCDH GLYAT GM2A GNE GNPAT GPAM GPCPD1 GPD1 GPD2 GPX1 GPX4 HACD2 HACD3 HACL1 HADH HADHA HADHB HAO1 HDLBP HEXA HEXB HINT2 HMGCL HMGCS1 HMGCS2 HNF1A HNF4A HPGD HSD11B1 HSD17B10 HSD17B11 HSD17B12 HSD17B2 HSD17B4 HSD17B6 HSD17B7 HSD3B7 HSPG2 IAH1 IDH1 IDI1 IMPA1 INPPL1 LBR LCLAT1 LDLR LDLRAP1 LGMN LIPA LIPE LIPT1 LPCAT3 LPGAT1 LPIN2 LSS LTA4H LYPLA1 LYPLA2 MAPK14 MAPKAPK2 MCAT MCEE ME1 MECR MGLL MGST3 MIF MLYCD MMUT MTM1 MTTP MVD MVK NAGA NANS NCEH1 NDUFA9 NPC1 NSDHL ORMDL2 OSBPL1A OXSM P4HB PAFAH1B1 PAFAH1B2 PAFAH1B3 PAFAH2 PCCA PCCB PCK1 PCTP PCYT1A PCYT2 PECR PEX11A PEX13 PEX5 PGAP1 PHYH PI4K2A PI4KA PIK3C2A PIK3C3 PIK3CB PISD PITPNA PITPNB PLA2G12B PLA2G15 PLA2G6 PLAA PLBD1 PLBD2 PLCB3 PLCG1 PLD3 PLD4 PLIN2 PLPP3 PMVK PNPLA2 PNPLA7 PNPLA8 PON1 POR PPP1CA PPP1CB PPP2CA PPP2R1A PPT1 PRDX6 PRKAA1 PRKAA2 PRKACA PRKACB PRKAG1 PRPF19 PSAP PTGES2 PTGES3 PTGR1 PTGR2 PTGS1 RARRES2 RBP1 RBP4 RDH10 RDH11 RDH16 RETSAT RNPEP SACM1L SCARB1 SCP2 SCPEP1 SDC1 SGPL1 SGPP1 SH3GLB1 SIGMAR1 SLC10A1 SLC25A1 SLC25A17 SLC25A20 SLC27A2 SLC27A4 SLC27A5 SLC2A2 SMPD2 SMPD4 SNCA SOAT2 SPHK2 STAT5A STAT5B STS SULT1A1 SULT1B1 SYNJ1 TBL1X TECR TEX2 THNSL2 THRSP TM7SF2 TPP1 TTPA TXNRD1 UGT1A1 UGT1A9 VAPA VAPB YWHAH
